Source: Rummagene, which extracts columns of genes from supplementary tables. Genes are given as human symbols even where the study used another organism, and not in the table's order.

Genes (22): CLEC4D DMAC2 GOLM1 HCN3 IRF8 MAFB MAP2K1 MARVELD1 MPZL2 NETO2 P2RY2 PLEKHM1 PRNP RFLNB RNASE4 SERPINB8 SIRPA TAF13 TNFRSF10B TNFSF15 TOR4A VASH1
Column: Table_2.XLSX-Sheet1-ENSG00000155254
Caption: nodes and 515 edges (including eight miRNAs, 24 mRNAs, and 73 lncRNAs) (Figure 2A) (**Supplementary Table S2**)  An osteoporosis-related dysregulated miRNA-mediated lncRNA-mRNA ceRNA network  Click here for additional data file

Genes (54): ALOX5AP CIDEB CLEC4D DMAC2 DNAAF11 FLT3 GNG8 GOLM1 HAL HCN3 HCST HLA-DMA IFI27L2 IRF8 JAML LAIR1 LOC122455340 MAFB MAP2K1 MARVELD1 MEFV MPZL2 MRPL57 NETO2 OR2L5 OR3A1 OS9 P2RY2 PADI2 PGA3 PLD3 PLEKHM1 PRNP PROK2 PRRT1 RASGRP4 RFLNB RNASE4 RPS26 SERPINA1 SERPINB8 SIGLEC5 SIGLEC9 SIRPA SLFN12 ST14 TAF13 TMEM106A TMEM88 TNFRSF10B TNFSF15 TOR4A VASH1 VSTM1
Column: Table_1.XLSX-DEmRNAs-Ensembl_id
Caption: identified as differentially expressed (p < 0.05) in high-BMD subjects compared with low-BMD subjects (**Supplementary Table S1**)  List of differentially expressed miRNAs, mRNAs and lncRNAs between high-BMD subjects and low-BMD subjects  Click here for additional data file

Paper: PMC7136400
